Source: Rummagene, which extracts columns of genes from supplementary tables. Genes are given as human symbols even where the study used another organism, and not in the table's order.

Genes (7): CREBBP CUL2 EP300 GAPDH HIF1AN HIF3A PSMC5
Column: OMCL2022-1494520.nxml--Gene; OMCL2022-1494520.pdf-1-Gene
Caption: list of the sequences of primer pairs for the genes that were being targeted **Table 1**HIF1ANHIF3ACUL2CREBBPEP300PSMC5GAPDH

Paper: PMC9750773
